Gene lists read by software from the paper's tables and supplementary files (Rummagene). Names were converted to human gene symbols, whatever the organism studied; row order is not kept.

Genes (11): DNMT3B, DOT1L, ELP3, HDAC9, KAT6A, KDM1A, NCOA2, PRMT8, SMARCA1, SMARCD1, TET3
Column: cancers-11-00006.nxml--Most_Frequently_Deregulated_of_Cases

Genes (17): BMI1, DNMT3A, DOT1L, HDAC11, HSPBAP1, INO80, KAT2A, KAT5, KDM1B, NCOA1, PRMT8, RPS6KA5, SIRT4, SMARCA1, SMARCA2, TET2, USP16
Column: cancers-11-00006.nxml--Best_Performance_AUC

Paper: PMC6357018
